Paper: PMC6527609
Gene lists read by software from the paper's tables and supplementary files (Rummagene). Names were converted to human gene symbols, whatever the organism studied; row order is not kept.

Column: 42003_2019_430_MOESM3_ESM.xlsx-3_RPE-selective_genes-Gene_Name
Caption: We studied 23 primary human fRPE lines (Supplementary Data **1**)  Supplementary Data 1–12
Genes (99): ABCA4, ABL2, ACTBL2, ARMH4, ARSI, BCO1, BEST1, CA14, CHAT, CHRNA3, CHRNA5, CLEC19A, CLUL1, CNGB3, CNMD, CRB2, CRISPLD1, CRPPA, CRX, DCT, DMBX1, DNAJC3, DRD4, EIF3CL, ELFN1, EPHX4, EPO, F2RL2, GNGT1, GPR143, GSX2, HHIPL1, HTRA4, KCNJ13, KIF26B, KISS1R, KRT33B, LEPROTL1, LRAT, LRRN1, LRRN2, MAB21L1, MAN2A1, MEX3A, MFRP, NANOS1, NOG, NPFFR1, NSFL1C, NTNG1, NYX, OC90, OCA2, OTX2, OXTR, PCARE, PLD5, PMEL, PNPLA3, PRSS33, PTCHD4, RAX, RD3, RDH5, RGR, RGS9BP, RLBP1, RPE65, SERPINE3, SLC16A14, SLC16A8, SLC18A3, SLC22A8, SLC24A5, SLC29A4, SLC2A12, SLC35D3, SLC39A12, SLC45A2, SLC4A2, SLC4A5, SLC6A13, SLC6A20, SMIM43, SOX11, STRIP2, TAL2, TNRC6A, TRPM1, TRPM3, TTLL4, TYR, TYRP1, UMODL1, UPK3B, WFIKKN2, XYLB, ZNF804A, ZPLD1

Column: 42003_2019_430_MOESM3_ESM.xlsx-6_Glucose_eQTL-Gene_Name
Caption: We studied 23 primary human fRPE lines (Supplementary Data **1**)  Supplementary Data 1–12
Genes (888): ABCA1, ABCA4, ABCA7, ABCC11, ABCC4, ABCC5, ABHD12, ABHD2, ABLIM1, ACADVL, ACER3, ACOX3, ACP6, ACTG1, ADA2, ADAD2, ADAM33, ADGRA2, ADGRD1, ADGRV1, ADH5, ADRA2B, ADTRP, AGA, AGRN, AHCYL2, AHNAK2, AIF1L, AIFM3, AK5, AKR7A3, ALDH4A1, ALDH7A1, ALKBH5, ALPL, ANAPC2, ANK3, ANXA4, AOPEP, AP2A2, APIP, APLP1, APOL2, APOLD1, AQP1, ARHGAP28, ARHGAP8, ARHGEF3, ARHGEF37, ARHGEF4, ARHGEF7, ARL16, ARMC10, ARMH4, ARNT2, ARVCF, ASAH1, ASB13, ASCC3, ASPG, ATF4, ATF5, ATF6, ATP10B, ATP1B3, ATP23, ATP2B2, ATP5MC1, ATP5MC3, ATP5MJ, ATP6V0B, ATP6V0E2, ATPAF1, ATPSCKMT, B3GAT1, B3GLCT, B4GALT1, BARD1, BCAN, BCAR1, BCAT1, BCO1, BEST1, BKGD, BMP6, BMP7, BMPR1B, BRD3, BRWD1, BTC, BTN2A2, BTN3A2, C11orf21, C14orf132, C19orf44, C1GALT1, C1QTNF1, C3, C6orf52, CA8, CAB39L, CABCOCO1, CACNA2D4, CAMK1D, CAND2, CAPN2, CARD10, CARNS1, CASP7, CAV2, CAVIN1, CBS, CBX5, CC2D2A, CCDC127, CCDC163, CCDC183, CCDC32, CCDC40, CCDC74B, CCDC86, CCHCR1, CCL28, CCND1, CCNI, CD151, CD276, CD320, CD44, CD83, CDAN1, CDH1, CDH23, CDH3, CDHR1, CDHR5, CEBPZ, CELSR1, CELSR2, CEP164, CERK, CERS4, CFAP410, CFH, CFLAR, CGNL1, CHCHD10, CHDH, CHN2, CHPF, CHRNA3, CHRNA5, CHST11, CIB2, CKAP2, CLDN19, CLIC6, CLN5, CLPTM1, CLSTN1, CLSTN2, CNDP1, CNGB3, CNN2, CNTN2, COL16A1, COL18A1, COL1A1, COL20A1, COL4A1, COL4A2, COL5A1, COL6A1, COL6A2, COL9A2, COL9A3, COLEC12, COLGALT1, COLGALT2, COPS7A, CORO2B, COTL1, CPA4, CPNE3, CPNE5, CPVL, CPXM2, CPZ, CRACD, CRB2, CRISPLD1, CRISPLD2, CRTAC1, CRTAP, CRX, CRYZ, CSF1R, CSTF2T, CTNS, CTSB, CTSH, CUBN, CXCL16, CYB5R2, CYBRD1, CYP1B1, CYP26B1, CYP4V2, DAB2IP, DAPL1, DCBLD2, DCDC2, DCHS1, DDIT4L, DDO, DDX11, DDX51, DDX55, DENND10, DENND3, DHCR7, DHX36, DIP2A, DIRAS1, DISP2, DKK3, DLST, DMKN, DNAJC10, DNAJC15, DNAJC3, DOCK8, DOK3, DOK7, DPP7, DPY19L2, DPYSL4, DRC8, DRD4, DSC1, DSG2, DYNLL1, ECE1, ECHDC3, ECRG4, EEF1A1, EEF1D, EEF2K, EFCAB11, EFHC1, EFNB3, EGFR, EHD4, EIF3F, EIF3H, EIF4B, EIF4EBP2, ELN, ELP5, EMP2, ENC1, ENDOD1, ENGASE, ENO2, ENPP2, ENPP5, ENTPD3, ENTPD5, EPB41L3, EPHX2, ERAP1, ERAP2, ERBIN, ERICH1, ERV3-1, ERVFRD-1, ESPNL, ESYT2, ETS2, EVC, EXOC4, FAHD1, FAM114A1, FAM221A, FAM229B, FARP1, FAT1, FBLN2, FBP2, FBXO27, FBXO32, FBXW8, FCSK, FGF2, FIBCD1, FLNB, FLRT1, FLRT3, FLVCR1, FLYWCH1, FN1, FOXK1, FRAS1, FRRS1L, FRZB, FSTL1, FUCA2, FYB2, FZD4, FZD7, GAA, GABBR2, GAL, GALC, GALNS, GALNT10, GAS7, GATM, GBP3, GCC2, GEM, GEN1, GLB1L2, GLDC, GLI4, GLIPR2, GLUL, GNA11, GNAO1, GNB4, GOT2, GPCPD1, GPR108, GPR180, GPRC5A, GPX7, GREM1, GRIK1, GSTO2, H6PD, HAGH, HAS1, HDLBP, HEG1, HHATL, HK2, HLA-B, HLA-C, HLA-DQB1, HLA-F, HOGA1, HOMER2, HPS1, HPS4, HS6ST1, HSD17B11, HSD17B12, HSD3B7, HSPA13, HSPB7, HSPB8, HSPG2, ICOSLG, IDUA, IFITM2, IFRD1, IGFBP5, IL17RA, IL17RD, IL33, ILDR2, IMMP1L, INPP4A, INPP5F, INTS11, IP6K3, IQSEC3, IRF6, ITGA11, ITGB1, ITGB5, ITGB8, ITIH5, ITM2C, ITPKB, ITPRIP, JPH2, JUP, KATNAL2, KBTBD11, KCNA5, KCNAB2, KCNQ1, KCTD7, KHK, KHNYN, KIAA0040, KIAA0930, KIF13A, KIF21B, KIF26B, KIRREL1, KLHDC7A, KLHDC8A, KLHL24, KLK10, KREMEN1, KRT19, KRT32, KRT7, KYAT3, L3MBTL1, LAMA2, LAMA4, LAMA5, LAMB1, LAMC2, LAMP1, LAPTM4B, LASP1, LCNL1, LENG8, LEPROTL1, LHFPL6, LIAT1, LIMCH1, LIMD1, LIPG, LONRF2, LOXL2, LPCAT2, LPL, LPP, LRP10, LRRC15, LRRC20, LRRC32, LRRC56, LRRC8A, LRRN1, LTBP1, LTBP2, LYNX1, MAN1B1, MAN2A2, MAN2B2, MANBA, MAP3K6, MAP3K8, MAPDA, MASTL, MATN2, MCC, MCFD2, MDH2, ME3, MEAK7, MED28, MEGF10, METTL27, METTL2A, MFAP3L, MFGE8, MFRP, MFSD12, MGP, MGST1, MIB1, MICA, MICAL3, MITF, MKKS, MLF1, MLPH, MMP14, MMP15, MMP2, MPHOSPH6, MPPED1, MPRIP, MPV17L, MPZL2, MRAP2, MRNIP, MROH7, MRPS10, MRPS27, MSX2, MTCL1, MTNAP1, MUC1, MUC20, MYLK, MYO15B, MYO1E, MYO7A, MYOM2, NANS, NARS1, NARS2, NATD1, NAV1, NAV2, NBPF3, NDRG1, NDRG4, NDUFAF1, NDUFS1, NECAB2, NECAB3, NEFH, NFASC, NIBAN1, NID2, NLRP1, NLRP2, NMRK2, NOP53, NPFFR1, NPLOC4, NQO1, NQO2, NRP2, NT5C3B, NTAQ1, NTN1, NUDT18, NUP210, OBSCN, OBSL1, OCEL1, OLFML2A, OSBPL5, OXTR, PABPC1L, PADI2, PANX2, PARM1, PARP12, PARP4, PARVB, PASK, PATJ, PAX8, PCNX4, PCSK9, PDCD6, PDE3A, PDE6B, PDGFD, PDHX, PDIA2, PDIA4, PDLIM1, PDLIM4, PDLIM5, PDPN, PDZD2, PDZD8, PEG3, PEX6, PFKFB2, PFKP, PGAP6, PHGDH, PHLDB2, PHYHD1, PI4K2A, PIEZO1, PIEZO2, PIGG, PITRM1, PKP1, PKP4, PLA2G4C, PLEKHA6, PLEKHB1, PLEKHG4B, PLPP2, PLXNA4, PLXND1, PM20D2, PMEL, PNKD, PNMA8A, PNPLA3, PODN, PODNL1, POLR1D, POMZP3, PPARA, PPIL3, PPP1R15A, PPP1R3B, PREPL, PRLR, PRNP, PRODH, PRR18, PRRC1, PSD3, PSMB9, PSMD13, PSMG4, PTCD1, PTGFRN, PTGIS, PTGR1, PTGR2, PTK2B, PTPN13, PTPN14, PTPRE, PTPRS, PTTG1IP, PUS3, PWP2, PXDN, PYROXD2, QDPR, QSOX1, RAB11FIP1, RAB17, RAB29, RAB31, RAB38, RAB3IL1, RAP2B, RARRES2, RASSF2, RCN3, RD3, RDH10, RDH5, REEP1, REEP5, RETSAT, REXO4, RFLNB, RGR, RGS3, RGS9BP, RHOJ, RIN3, RMI2, RNASEK, RNASEL, RNF152, RNF213, RPE65, RPF2, RPL13A, RPL15, RPL28, RPL3, RPL31, RPS23, RPS24, RPS26, RPS6KA2, RRP7A, RSL1D1, S100B, SAMM50, SAR1A, SARAF, SARDH, SBSPON, SCAMP5, SCARB2, SCCPDH, SCD5, SCG5, SCIN, SCN2B, SCN3B, SDF4, SDHA, SDK1, SDR39U1, SEC14L6, SERPINA1, SERPINA5, SERPINB9, SERPINE2, SERPINF1, SERPINF2, SERPINH1, SETD9, SETMAR, SGCD, SH3BP2, SH3TC1, SHISA5, SHISAL1, SIRAL2, SIRPA, SIX4, SKIC3, SLC12A7, SLC13A3, SLC16A10, SLC16A14, SLC23A2, SLC25A23, SLC27A6, SLC39A12, SLC39A6, SLC44A3, SLC45A4, SLC6A6, SLC7A1, SLC7A2, SLC7A4, SLC7A5, SLC9D1, SLCO1A2, SLCO3A1, SMAD3, SMC6, SMIM43, SMOC2, SNAP29, SNED1, SNN, SNX16, SNX29, SOD2, SORCS2, SPATA20, SPATC1L, SPON2, SPP1, SPTBN1, SPTBN5, SQSTM1, SREBF1, SRPRA, ST3GAL1, ST6GALNAC2, STAP2, STARD7, STING1, STK17A, STK24, STRA6, STXBP6, SULT1C4, SUMF1, SUSD5, SYNE2, SYT13, TACC1, TAF1B, TAP1, TAP2, TAPBP, TBC1D16, TBC1D30, TCTN2, TDRD7, TDRP, TELO2, TEX2, TF, TFCP2L1, TFG, TFPI2, TGFB1, TGFBR3, TGOLN2, THBS1, THBS4, THNSL2, TIMP3, TKT, TLE3, TLR5, TMC1, TMEM128, TMEM132A, TMEM176A, TMEM176B, TMEM192, TMEM200A, TMEM231, TMEM245, TMEM44, TMEM50A, TMEM91, TMEM98, TNC, TNFAIP2, TNFRSF10D, TNFRSF19, TNS3, TOM1L2, TOR1A, TOR3A, TOX4, TPM1, TPP1, TRAK2, TREX1, TRIM4, TRIM65, TRIM69, TRIOBP, TRPM1, TRPM3, TSGA10, TSKU, TSPAN11, TSPAN12, TSPAN13, TSPAN9, TTC12, TTC27, TTC38, TTLL12, TTLL4, TTR, TTYH2, TUBA1A, TWSG1, TXNDC15, TYR, TYRP1, TYSND1, UBA52, UCP2, ULK4, UMODL1, UNC13D, UNC5B, UPF3A, UPK3A, UPK3B, UQCC6, URB1, USP22, VARS2, VAT1L, VCL, VHL, VIM, VPS41, VRK3, VWA5A, WDR18, WDR5, WDR91, WDSUB1, WFDC1, WFDC3, WFIKKN2, WFS1, WSCD1, XRCC1, XRRA1, XYLB, YES1, ZC3H7B, ZC3HAV1, ZCCHC2, ZDBF2, ZDHHC11, ZFPM2, ZNF100, ZNF106, ZNF117, ZNF229, ZNF254, ZNF266, ZNF322, ZNF468, ZNF493, ZNF506, ZNF584, ZNF597, ZNF626, ZNF701, ZNF713, ZNF714, ZNF737, ZNF83, ZSWIM7, ZZEF1

Column: 42003_2019_430_MOESM3_ESM.xlsx-7_Galactose_eQTL-Gene_Name
Caption: We studied 23 primary human fRPE lines (Supplementary Data **1**)  Supplementary Data 1–12
Genes (804): A4GALT, ABCA4, ABCA7, ABCC11, ABCC5, ABHD12, ABHD2, ABLIM1, ACAD10, ACAD8, ACADVL, ACER3, ACP6, ACSF3, ACTG1, ACTR2, ADA2, ADAD2, ADAM33, ADD3, ADGRA2, ADGRD1, ADGRV1, ADH5, AGA, AGRN, AGT, AHCYL2, AHNAK, AHNAK2, AIF1L, AIFM2, AKNA, AKR7A3, ALDH1B1, ALDH4A1, ALDH7A1, ALPL, AMN, ANAPC2, ANK3, ANXA4, AP2A2, APIP, APLP1, APMAP, APOL2, AQP1, ARC, ARHGAP28, ARHGAP8, ARHGEF10, ARHGEF3, ARHGEF37, ARHGEF4, ARL16, ARMC10, ARMH4, ARNT2, ARRDC4, ASAH1, ASB13, ASPG, ASTN1, ATF4, ATF5, ATF6, ATP10B, ATP23, ATP5MC1, ATP5MJ, ATP6V0E2, ATP6V1E1, ATP7B, B3GAT1, B3GLCT, BARD1, BCAN, BCAT1, BIRC7, BKGD, BMP7, BMPR1B, BRD3, BTC, BTN2A2, BTN3A2, C11orf21, C14orf132, C14orf180, C1QTNF1, C3, C4orf46, C6orf52, C8orf82, CA8, CABCOCO1, CACNA1H, CAMK1D, CAPG, CAPN2, CARD10, CARS2, CASP7, CAV2, CAVIN1, CBS, CC2D2A, CCDC127, CCDC183, CCDC74B, CCDC86, CCND1, CD151, CD320, CD44, CD52, CD81, CD83, CDC42EP4, CDH23, CDH3, CDHR1, CELSR1, CELSR2, CEP164, CERS4, CFH, CFLAR, CGNL1, CHCHD10, CHDH, CHN2, CHPF, CHST11, CLCNKB, CLDN19, CLSTN1, CLSTN2, CNDP1, CNGB3, CNN2, CNOT12, CNTN2, COL14A1, COL18A1, COL1A1, COL27A1, COL4A1, COL4A2, COL4A4, COL5A1, COL6A1, COL6A2, COL8A2, COL9A2, COL9A3, COLEC12, COLGALT2, CPA4, CPNE3, CPNE5, CPVL, CPXM2, CPZ, CRISPLD2, CRMP1, CRTAC1, CRTAP, CRTC3, CRX, CSF1R, CTNS, CTSB, CTSH, CUBN, CXADR, CXCL16, CYB5R2, CYBRD1, CYP1B1, CYP26B1, CYP4V2, D2HGDH, DAB2IP, DAPL1, DCDC2, DCHS1, DDIT4L, DDO, DDX11, DDX42, DDX51, DDX55, DENND10, DENND3, DENND5B, DIP2A, DIRAS1, DIRAS3, DISP2, DLST, DMKN, DNAJC10, DNAJC15, DNAJC3, DNLZ, DOCK8, DOK7, DPY19L2, DPYSL4, DSC1, DSCC1, DSG2, DYNLL1, ECHDC3, ECRG4, EEF1A1, EEF1D, EFHC1, EGFR, EHBP1L1, EHD4, EIF3F, EIF3H, EIF4B, ELP5, EMP2, ENC1, ENDOD1, ENGASE, ENPP2, ENPP5, EPB41L3, EPB41L4A, EPHX2, EPPK1, ERAP2, ERV3-1, ERVFRD-1, ESYT2, ETS2, EVC, FAHD1, FAM114A1, FAM13A, FAM229B, FAM78B, FAT1, FBLN2, FBP2, FBXO27, FBXO32, FBXW8, FCSK, FGF2, FLNB, FLRT1, FLYWCH1, FN1, FN3KRP, FNDC1, FOXK1, FRA10AC1, FRAS1, FRMD4A, FRRS1L, FRZB, FSTL1, FUCA2, FYB2, FZD7, GAA, GABBR2, GALC, GALNS, GALNT10, GAS7, GATM, GBP3, GCC2, GEN1, GFPT2, GLB1L2, GLDC, GLIPR1L2, GLUL, GNAO1, GNB4, GOT2, GPR108, GPX7, GREM1, GRIK1, GSTO2, H6PD, HAGH, HDLBP, HEBP2, HHATL, HLA-B, HLA-C, HLA-DQB1, HLA-F, HNF4A, HOMER2, HPS1, HS6ST1, HSD17B12, HSD17B7, HSD3B7, HSPA13, HSPB7, HSPG2, ICOSLG, IFITM2, IGFBP5, IL17RA, IL17RD, ILDR2, INPP5F, IP6K3, IQSEC3, ITGA11, ITGB1, ITGB5, ITIH5, ITM2C, ITPA, ITPKB, JCAD, JKAMP, JPH2, KATNAL2, KCNA5, KCNAB2, KCND2, KCNE3, KCNQ1, KCTD7, KIAA0040, KIAA0930, KIF21B, KIF26B, KLHDC4, KLHDC7A, KLHDC8A, KLK10, KRT19, KRT32, KRT7, KYAT3, L3HYPDH, L3MBTL1, LAMA2, LAMA5, LAMB1, LAMC2, LAMP1, LCN12, LCNL1, LENG8, LEPROTL1, LGALS8, LIAT1, LIMD1, LIPG, LITAF, LONRF2, LPCAT2, LPL, LPP, LRRC15, LRRC20, LRRC32, LRRC56, LRRC8A, LTBP1, LTBP2, LTBR, LYNX1, MAN1B1, MAN2A2, MAN2B1, MAN2B2, MANBA, MAP3K6, MAP3K8, MAPDA, MASP1, MATN2, MC1R, MCC, MCFD2, MCM6, MCOLN2, MDH2, ME3, MEAK7, MED28, MEGF10, METTL2A, MFAP3L, MFGE8, MFRP, MFSD12, MGP, MIB1, MICA, MLPH, MMP15, MMP2, MOCS1, MPP2, MPPED1, MPRIP, MPZL2, MRAP2, MRNIP, MROH7, MRPL43, MRPL45, MRPS10, MSRA, MSX2, MTCL1, MTNAP1, MUC1, MUC20, MX1, MYADM, MYO15B, MYO1E, MYO5C, MYO7A, MYOF, MYOM2, NALCN, NANS, NAPEPLD, NARS1, NARS2, NAV1, NBPF3, NDRG1, NDRG4, NDUFS1, NEFH, NFASC, NID2, NINJ1, NLRP2, NMRK2, NPFFR1, NPLOC4, NPR3, NPTX1, NQO1, NQO2, NRP2, NSFL1C, NT5C3B, NTN1, NTPCR, NUDT16, NUDT18, NUP210, OBSCN, OBSL1, OC90, OLFML2A, OTUD3, PABPC1L, PADI2, PAQR4, PARM1, PARP1, PARP12, PARP4, PARVB, PASK, PAX8, PCDHGA11, PCNX4, PCSK6, PCSK9, PDE3A, PDE6B, PDGFD, PDHX, PDIA2, PDIA4, PDLIM1, PDLIM4, PDLIM5, PDZD2, PDZD8, PEG3, PEX6, PFKP, PGAP3, PGAP6, PHACTR4, PI4K2A, PIEZO1, PIEZO2, PIGG, PITRM1, PKP1, PKP4, PLA2G4C, PLEKHA6, PLEKHG4B, PLPP2, PLXNA4, PLXND1, PM20D2, PNKD, PNMA8A, PNPLA3, PNPLA5, PODN, PODNL1, POLR1D, POMZP3, PPA2, PPARA, PPIL3, PPP1R15A, PPP1R3B, PRELP, PRLR, PRNP, PRODH, PRPF8, PRR18, PRR5, PRRC1, PRRC2B, PSMB9, PTCD1, PTGIS, PTGR1, PTGR2, PTK2B, PTPN13, PTPN14, PTPRE, PTPRS, PTTG1IP, PUS3, PWP2, PXDC1, PXDN, PYGB, PYROXD2, QDPR, QSOX1, RAB11FIP1, RAB17, RAB29, RAB38, RAB3IL1, RABGAP1L, RARRES1, RARRES2, RASSF2, RASSF8, RCN3, RD3, RDH10, RDH5, REEP5, RETSAT, RFLNA, RFLNB, RGR, RGS9BP, RHOU, RIPK2, RMI2, RNASEK, RNASEL, RNF152, RPA1, RPE65, RPF2, RPL10A, RPL27A, RPL28, RPL3, RPL31, RPP14, RPS23, RPS26, RPS6KA2, RRP7A, RSU1, S100B, SAMM50, SAR1A, SARAF, SARDH, SCAMP5, SCCPDH, SCD, SCD5, SCG5, SCIN, SCN2B, SCN3B, SCRN1, SDHA, SDK1, SDR39U1, SEC23B, SEL1L3, SEMA3C, SEMA4G, SERPINA3, SERPINA5, SERPINB9, SERPINE2, SERPINF1, SERPINH1, SETD9, SETMAR, SGCD, SH3BP2, SHISA5, SHISAL1, SIRAL2, SIRPA, SIX4, SLC13A3, SLC16A10, SLC16A14, SLC23A2, SLC25A23, SLC25A36, SLC26A11, SLC27A6, SLC2A5, SLC39A12, SLC39A6, SLC6A6, SLC7A1, SLC7A2, SLC7A5, SLC9D1, SMAD3, SMIM43, SMOC2, SMPDL3B, SNAP29, SNED1, SNX16, SNX29, SOD2, SOD3, SORCS2, SPAG16, SPARC, SPATA13, SPATA20, SPATC1L, SPINT1, SPON2, SPP1, SPTBN1, SPTBN5, SQSTM1, SRPRA, ST3GAL1, ST6GALNAC2, STAP2, STING1, STK17A, STK24, STON1, STRA6, SULT1C4, SUMF1, SUSD5, SV2B, SYNE2, SYT13, TAFA5, TAP1, TAP2, TAPBP, TAS2R20, TBC1D30, TBC1D9B, TCTN2, TECPR2, TES, TEX2, TFCP2L1, TFPI2, TGFBR3, TGOLN2, THBS1, THNSL2, TKT, TLE3, TLR5, TMC1, TMEM128, TMEM132A, TMEM132C, TMEM176A, TMEM176B, TMEM200A, TMEM245, TMEM50A, TMEM98, TNC, TNFAIP8, TNFRSF10D, TOR1A, TOX4, TPM1, TPP1, TRAK2, TREX1, TRIM4, TRIM66, TRIOBP, TRPM1, TRPM3, TSPAN11, TSPAN12, TSPAN13, TSPAN18, TSPAN9, TTC12, TTC27, TTC38, TTLL4, TTR, TUBA1A, TWSG1, TXNDC15, TYR, TYRP1, UBN1, UCP2, ULK4, UMODL1, UPF3A, UPK3A, UPK3B, URB1, USP22, USP40, USP53, UTP20, UVSSA, VARS2, VAT1L, VCAN, VCL, VHL, VIM, VPS11, VRK3, WARS2, WDR18, WDR5, WDSUB1, WFDC1, WFDC3, WFIKKN2, WFS1, WWP2, XRCC1, XRRA1, XYLB, YES1, ZC3H7B, ZC3HAV1, ZCCHC2, ZDBF2, ZFPM2, ZNF106, ZNF117, ZNF124, ZNF229, ZNF266, ZNF331, ZNF417, ZNF468, ZNF473, ZNF493, ZNF584, ZNF597, ZNF626, ZNF701, ZNF713, ZNF714, ZNF749, ZNF814, ZNF83

Column: 42003_2019_430_MOESM3_ESM.xlsx-11_AMD_colocalization-Gene_Name
Caption: We studied 23 primary human fRPE lines (Supplementary Data **1**)  Supplementary Data 1–12
Genes (216): ABCA1, ABCA7, ABHD2, ACTG1, AEN, AGRN, AGT, ALDH3B1, AMPH, ANXA4, AP3S2, APC2, APLP1, ARC, ARHGAP8, ARHGEF3, ARL16, ATF4, B3GLCT, BCAN, BCAR1, BMP7, BRWD1, BSG, BTN3A2, C1QTNF1, C3, C4A, CAND2, CAPG, CAPN9, CBX6, CCDC66, CCHCR1, CD52, CELSR1, CEP164, CFH, CFLAR, CHST15, CLPTM1, CLUL1, CNN2, COL14A1, COL4A2, COL5A1, COLEC12, CPNE5, CPXM2, CRACD, DENND1C, DMKN, DNAJC10, DNTTIP1, DSCC1, ECRG4, EHBP1L1, ENC1, ENGASE, ENOSF1, ENPP2, EPB41L3, ERRFI1, ESD, FAM229B, FBLN1, FBXO7, FMO2, FREM2, FZD4, GABBR2, GAL, GALNS, GCAT, GET1, GPR108, GRIN3B, GSTO2, HLA-A, HLA-B, HLA-C, HLA-DPB1, HLA-DQB1, HLA-F, HSPA13, IGSF5, IL7R, INTS11, IP6K3, ITPK1, ITPRIP, JKAMP, KCNA5, KIAA1958, KLHDC4, KRT19, KRT32, LAP3, LENG8, LHFPL6, LOXL2, LPAR1, LYNX1, LZTS2, MADCAM1, MANBA, MAP1LC3B, ME3, MFGE8, MGAT5B, MICA, MICALL2, MPHOSPH6, MXRA8, MYADM, MYO1C, MYO1E, NDRG1, NDUFS1, NES, NIPAL4, NLRP1, NLRP2, NOP53, NPLOC4, NPTX1, NRIP1, NRP2, NTN1, OPA3, PARP12, PCNX4, PDIA4, PEG3, PEX6, PFKFB2, PLA2G4C, PLK5, PLPP2, PMEL, PMEPA1, PNPLA3, PNPLA5, POLR2B, PPIL3, PPP1R15A, PRLR, PRPF8, PRR5, PSMB9, PTGR1, PTPRS, RASSF8, RDH5, RETSAT, REXO4, RLBP1, RPA1, RPF2, RPL28, RPL3, RPS26, SAMM50, SARDH, SCAMP5, SCCPDH, SCD, SCUBE1, SERPINA3, SERPINE2, SERPINF1, SERPINF2, SERPINH1, SHC2, SHISAL1, SIX4, SLC16A10, SLC25A23, SLC7A5, SMAD3, SNX29, ST3GAL1, ST6GALNAC2, SYNGR2, TAP1, TAP2, TAPBP, TFCP2L1, TFG, TGOLN2, TIMP3, TMC6, TMEM184A, TMEM231, TNFRSF10D, TOGARAM2, TRAK2, TRIOBP, TRPM1, TRPM3, TTC38, TUNAR, TYRP1, ULBP1, ULBP2, UNC93B1, VARS2, VPS41, WDR18, WDR5, WFDC3, WSCD1, XYLB, YES1, ZDBF2, ZNF124

Column: 42003_2019_430_MOESM3_ESM.xlsx-12_Myopia_colocalization-Gene_Name
Caption: We studied 23 primary human fRPE lines (Supplementary Data **1**)  Supplementary Data 1–12
Genes (577): A4GALT, ABAT, ABCA4, ABHD2, ACAD8, ACADVL, ACAT1, ACCS, ACOX3, ACSL3, ACTG1, ADAM15, ADAM33, ADGRD1, ADGRG1, ADGRV1, ADH5, AEN, AFAP1, AGRN, AHCYL2, AHRR, AKAP3, ALDH3B1, ALDH9A1, ANAPC2, ANK3, ANTKMT, APCDD1L, APH1B, APOL2, APOLD1, ARHGAP18, ARHGEF10, ARHGEF3, ARHGEF7, ARL16, ARL6IP5, ARMC10, ASAH1, ASPG, ATF4, ATP1B3, ATP23, ATP5MC1, ATP5MC3, ATP5MJ, ATP6V0B, ATPSCKMT, B3GALT5, B3GLCT, B4GALT1, BARD1, BCAN, BCO1, BEST1, BIRC7, BMF, BMP2, BOK, BRD3, BTN2A2, BTN3A2, C11orf21, C16orf95, C19orf33, C1GALT1, C1QTNF1, C1RL, C2CD5, C6orf52, CA8, CAB39L, CABCOCO1, CACNA1H, CARD10, CARS2, CASP7, CBS, CBX6, CCDC127, CCDC32, CCDC57, CCDC66, CCDC86, CCDC97, CCHCR1, CD276, CD74, CDC42EP4, CDH1, CDH3, CDHR1, CDK11A, CELSR1, CEP164, CERS4, CFAP251, CFLAR, CGNL1, CHDH, CHRNA3, CHRNA4, CHST15, CHTF18, CKB, CLDN23, CLIC6, CLPTM1, CLU, CLUL1, CNGB3, CNN2, CNTN2, COL14A1, COL18A1, COL1A1, COL20A1, COL3A1, COL4A1, COL4A4, COL5A1, COL6A1, COL6A2, COL9A2, COL9A3, COLEC12, COPS7A, CPA4, CPNE1, CPNE3, CPZ, CRISPLD1, CRTAP, CRX, CSTF2T, CTNNAL1, CTNS, CTSB, CYBRD1, D2HGDH, DCBLD2, DCDC2, DCTD, DDO, DDX55, DENND3, DIP2A, DISP2, DLC1, DLGAP2, DLST, DMXL2, DOK3, DOK6, DPYSL4, DSP, DSTYK, DYNLL1, EEF1A1, EFEMP1, EFHC1, EFNB3, EHBP1L1, ELP5, ENC1, ENDOD1, ENGASE, ENTPD5, ENTREP3, EPHX2, ESPNL, ESYT2, ETS2, EVC, EXOC4, EZR, FAHD1, FAM124A, FAM13A, FAM167A, FAM78B, FARP1, FARP2, FBLN1, FBLN2, FBN2, FBP2, FBXO32, FBXO7, FBXW8, FCGBP, FCSK, FLNB, FLNC, FLRT1, FLRT3, FLT3, FNDC1, FOXP4, FRA10AC1, FRAS1, FRK, FRMD4A, FRRS1L, FTO, FZD4, FZD7, GABBR2, GALC, GALNT15, GATM, GCAT, GEM, GEN1, GLIPR1L2, GLIS1, GPC1, GPR37L1, GPR78, GPRC5A, GPRIN3, GPX3, GPX4, GRB10, GRB7, GSTA1, HAGH, HAPLN1, HDLBP, HEG1, HIPK2, HLA-A, HLA-C, HLA-DPB1, HLA-DQB1, HLA-F, HSD17B12, IFITM10, IFRD1, IGFALS, ILDR2, IMMP1L, INTS11, ITGB5, ITPA, JCAD, JHY, JKAMP, KBTBD11, KCNA5, KCNE3, KCNJ5, KCNQ1, KDM4C, KIAA0040, KIF1A, KIF21B, KIRREL1, KL, KLHDC10, KLHDC4, KLHDC8A, KREMEN1, KTN1, LAD1, LAMA2, LASP1, LCLAT1, LIMCH1, LMCD1, LONRF2, LOXL2, LPCAT2, LRRC15, LRRN1, LTBP2, LYPD5, MAN2A2, MAP3K8, MASTL, MATN3, MCFD2, ME3, MEIOB, MERTK, MEST, METRN, MFGE8, MFRP, MICALL2, MMP15, MMP2, MPP2, MPPED1, MPZL2, MRAP2, MRNIP, MRPL43, MRPS10, MRPS7, MSLN, MSRA, MSX1, MSX2, MTCL1, MTNAP1, MUC1, MXRA8, MYH9, MYO15B, MYO1C, MYO5C, MYOF, MYOM2, N4BP2L1, NALCN, NAPEPLD, NAV1, NDRG1, NDRG4, NDUFAF1, NECAB3, NEFH, NES, NIBAN1, NOP53, NPLOC4, NPTX1, NQO1, NQO2, NRIP1, NTN1, NUAK2, NUCB1, NUDT18, NUP210, OC90, OLFML2A, ORMDL3, OXTR, PAN3, PARP1, PARP12, PASK, PCDHB7, PCDHB8, PCDHGA11, PCDHGB4, PCM1, PCNT, PCNX4, PDCD6, PDE3A, PDE5A, PDGFRL, PDLIM4, PDPN, PEBP4, PEG10, PEX6, PFKFB2, PGAP3, PGAP6, PGM5, PKP1, PLA2G4C, PLCD3, PLD1, PLD5, PLEKHB1, PLEKHG4B, PLPP2, PLXNA4, PMEL, PODXL, POLR2E, POLR2J3, PPA2, PPIL3, PPP1R15A, PPP1R37, PPP1R3B, PREPL, PRRC1, PSEN2, PSMB9, PSMF1, PSMG4, PTCD1, PTGR2, PTK2B, PTMA, PTPRF, PTPRN2, PXDC1, PXDN, QKI, RAB29, RAB3IL1, RALGAPA2, RASGRP3, RDH10, RDH5, REXO4, RFLNA, RGR, RHOB, RHOD, RHOJ, RIN3, RNASEK, RNF152, RPAP1, RPF2, RPL15, RPL3, RPP14, RPS26, RPS6, RRP7A, S100B, SARDH, SAXO2, SCAMP5, SCARB1, SCD5, SCN2B, SCN3B, SCUBE1, SDF4, SDHA, SEC14L6, SEC61A1, SEMA4G, SEMA5A, SENP7, SERPINA1, SERPINA3, SERPINA5, SERPINB9, SERPINF1, SERPINF2, SERPINH1, SETD9, SETMAR, SH3TC1, SHC2, SHPK, SIRAL2, SIRPA, SIX4, SLC16A10, SLC16A8, SLC16A9, SLC19A1, SLC1A7, SLC27A6, SLC37A1, SLC46A3, SLC4A2, SLC6A6, SLC7A2, SLC7A5, SLCO1A2, SLCO3A1, SMAD3, SMC6, SMOC2, SNED1, SNX32, SOD3, SORCS2, SPARC, SPATA20, SPATC1L, SPINT1, SPOCK1, SPRN, SPTBN1, SQSTM1, ST3GAL1, ST6GALNAC2, STAMBP, STING1, STK24, STK32C, STRA6, SUMF1, SUSD5, SV2B, SYNGR2, SYT13, TAP1, TAP2, TAS2R20, TBC1D16, TBC1D9B, TCTN2, TDRD9, TECPR2, TELO2, TENT5C, TFG, TGFBI, THBS4, TIMP3, TKT, TLN2, TMC1, TMC6, TMEM132A, TMEM14C, TMEM176B, TMEM184A, TMEM192, TMEM200A, TMEM220, TMEM235, TMEM245, TMEM44, TMEM98, TNFAIP2, TRAK2, TRIM65, TRIM69, TRIM9, TRIOBP, TRMT9B, TRPM1, TRPM3, TRPV3, TSPAN8, TSPYL5, TTC12, TTC27, TTC38, TTLL12, TTYH2, TWSG1, UBN1, UCP2, UMAD1, UNC93B1, USP53, VARS2, VCAN, VHL, VPS11, VPS41, WDR5, WDSUB1, WFIKKN2, WFS1, WWP2, XKR9, XRCC1, XRRA1, XYLT2, ZC3H7B, ZDHHC11, ZFAND2A, ZFYVE16, ZFYVE19, ZNF229, ZNF322, ZNF468, ZNF493, ZNF506, ZNF600, ZNF626, ZNF701, ZNF714, ZNF737, ZNF77, ZNF83, ZZEF1
